Paper: PMC5355427
Gene lists read by software from the paper's tables and supplementary files (Rummagene). Names were converted to human gene symbols, whatever the organism studied; row order is not kept.

Column: fnmol-10-00067.nxml--Gene
Caption: Table **1**  Lists of primers used in gene expression analyses by real-time qPCROXTGAPDHAVPLNPEPRMRPHIST2H4GRIN2BHCRTPMCHATP1B2DBHNPAS4EGR1SYT2
Genes (13): HCRT, EGR1, SYT2, PMCH, DBH, ATP1B2, AVP, H4C14, GAPDH, GRIN2B, OXT, LNPEP, NPAS4

Column: Data_Sheet_3.XLSX-TFs_up_regulated_after_REMSD-Transcription_Factors_up_regulated_after_REMS_deprivation
Caption: note that transcription of 28 transcription factors was significantly up-regulated after REMSD (Supplementary Table **S3**)  Click here for additional data file
Genes (26): AEBP1, SP2, ATF7, EGR1, ESRRG, SSBP3, ZMIZ1, FOXO3, POLR3K, CBFA2T3, HIVEP3, KDM6B, NR4A1, IL16, EGR4, NCOR2, NPAS4, EPAS1, FOSB, BCL6, FOXK1, MAZ, BARHL2, TLE3, HIPK2, PPARD
